Paper: PMC11827134
Gene lists read by software from the paper's tables and supplementary files (Rummagene). Names were converted to human gene symbols, whatever the organism studied; row order is not kept.

Column: 41065_2025_Article_386.nxml-Table_1-Gene_ID; 41065_2025_Article_386.nxml-Table_1-Gene_name
Genes (5): IRF5, RNASET2, SYNGR1, UBE2L3, ZNF438

Column: 41065_2025_386_MOESM1_ESM.docx-6-Nearest_gene
Genes (5): ARHGAP26, FOXF2, LPA, PLG, SMARCA4

Column: 41065_2025_386_MOESM1_ESM.docx-7-Gene_ID
Genes (14): COG6, DDX17, INPP5B, IRF5, MIIP, NPIPB13, PADI2, PRXL2B, RNASET2, RPS26, SYNGR1, TNFSF12, UBE2L3, ZNF438

Column: 41065_2025_386_MOESM1_ESM.docx-7-Gene_name
Genes (12): COG6, DDX17, INPP5B, MIIP, PADI2, PRXL2B, RNASET2, RPS26, SYNGR1, TNFSF12, UBE2L3, ZNF438
